Paper: PMC10120247
Source: Rummagene, which extracts columns of genes from supplementary tables. Genes are given as human symbols even where the study used another organism, and not in the table's order.

Column: 12865_2023_Article_542.nxml--Gene
Caption: For each experimental condition and replicate, the presence of EBLV-**1**  Primers used for RT-qPCR verificationHSPA5HSPA8HSPA9HSPB8HSPD1HSPG2HSPH18918FRA_N
Genes (7): HSPA5 HSPA8 HSPA9 HSPB8 HSPD1 HSPG2 HSPH1
